Paper: PMC6004440
Source: Rummagene, which extracts columns of genes from supplementary tables. Genes are given as human symbols even where the study used another organism, and not in the table's order.

Column: pnas.1718531115.sd01.xlsx-total_RNA-GeneName
Genes (1790): AARD, ABAT, ABCA5, ABCC5, ABCC6, ABCD3, ABHD14A, ABHD14B, ABL2, ABRAXAS1, ABTB3, ACACB, ACAD11, ACADM, ACAP3, ACLY, ACOT11, ACOT13, ACSL1, ACSM6, ACSS2, ACSS3, ACVR1C, ACVR2B, ACYP2, ADAM10, ADAM21, ADAM30, ADAM32, ADAMTS16, ADAMTS9, ADARB2, ADCY6, ADD2, ADD3, ADH5, ADI1, ADM, AFAP1, AFAP1L1, AFF1, AFF2, AGA, AGAP1, AGO4, AGPS, AIG1, AKAP12, AKR7A2, AKR7A3, AKR7L, ALDH1A1, ALDH6A1, ALG14, ALG9, ALKBH2, ALKBH3, ALOX15B, AMH, AMIGO1, AMIGO3, ANAPC15, ANGEL1, ANKEF1, ANKH, ANKHD1-EIF4EBP3, ANKRA2, ANKRD12, ANKRD13C, ANKRD23, ANKRD26, ANKRD33B, ANKRD34B, ANKS1A, ANO10, ANO5, ANO6, ANTXR1, ANXA11, ANXA2R, ANXA3, ANXA4, ANXA5, ANXA6, AOC3, AP1S1, AP1S2, AP2B1, AP2S1, APBB1, APC2, APCDD1, APLP2, APOBEC3C, APOBEC3F, APOLD1, APOM, APPBP2, APTX, AQP1, AQP10, AQP11, AQP2, AQP4, AREL1, ARF3, ARHGAP20, ARHGAP22, ARHGEF37, ARHGEF5, ARID3B, ARK2C, ARL6IP1, ARMC5, ARMH3, ARRDC4, ARSA, ARSI, ARSK, AS3MT, ASAH2, ASAP3, ASF1B, ASMTL, ASPH, ASPNAT, ASPRV1, ASPSCR1, ASTE1, ATG10, ATG5, ATL1, ATOSB, ATP11A, ATP12A, ATP2A2, ATP5MC1, ATP6V0E1, ATP6V1B2, ATP7A, ATP7B, ATR, ATRX, ATXN10, AVIL, AVL9, B3GALT1, B3GALT4, B3GALT6, B9D2, BACH2, BAG1, BAG4, BAIAP2L1, BATF2, BATF3, BBC3, BBS2, BCHE, BCKDHB, BCL11A, BCL11B, BCL2, BCL7C, BDKRB2, BDNF, BHLHE22, BKGD, BLCAP, BLOC1S4, BLOC1S6, BLTP1, BLTP2, BMP2, BMP4, BMP6, BMP7, BMPER, BMPR2, BNIP3, BNIP3L, BOD1, BOLA2B, BORCS6, BPHL, BPNT2, BRD2, BRI3, BRK1, BRME1, BRSK1, BSG, BTBD6, BTG2, C12orf75, C16orf89, C17orf58, C17orf67, C1D, C1QTNF12, C1orf115, C1orf53, C1orf56, C2CD2, C2CD3, C2CD4A, C2orf81, C3orf80, C6orf163, C6orf89, C8orf76, C9orf40, CABLES1, CABLES2, CABP7, CACNA2D3, CACNB2, CALHM6, CALML4, CAMKK1, CAMKK2, CAND2, CAP2, CAPG, CAPN3, CAPN5, CASD1, CASK, CASP2, CASP5, CASP7, CATSPER3, CATSPERZ, CAV1, CBFB, CBLN1, CBLN2, CBX5, CBY2, CCDC102B, CCDC120, CCDC125, CCDC127, CCDC136, CCDC14, CCDC167, CCDC180, CCDC25, CCDC7, CCDC71L, CCDC74B, CCDC85A, CCDC88B, CCL25, CCM2, CCNB3, CCNH, CCNI, CD2AP, CD44, CD59, CD68, CD8A, CD8B, CDC26, CDC42EP1, CDCA3, CDCA5, CDH2, CDH24, CDH4, CDH6, CDH7, CDHR3, CDK16, CDK2AP1, CDKL3, CDKN2C, CDKN3, CDS1, CDX4, CEBPA, CELF2, CENPP, CEP135, CEP83, CFAP300, CFAP43, CFC1, CFL2, CGA, CHCHD4, CHCHD6, CHD6, CHLSN, CHN2, CHODL, CHST7, CHST8, CHSY3, CIB1, CIRBP, CISD1, CITED1, CLCN6, CLDN1, CLDN23, CLDN6, CLEC18B, CLEC3B, CLGN, CLHC1, CLIC2, CLIC3, CLIC5, CLIP4, CLN5, CLPB, CMAS, CMTM1, CNOT7, CNR1, CNRIP1, COCH, COL14A1, COL4A5, COL5A2, COL6A5, COL7A1, COLEC11, COMMD5, COPE, COQ2, COQ7, CPD, CPLANE1, CPOX, CPT2, CR2, CRACDL, CRAT, CREB3L2, CREBBP, CREBL2, CRIP3, CROCC, CRY2, CSAG1, CSNK1G3, CSNK2B, CSRNP3, CSTB, CT45A1, CTBP2, CTDSP1, CTIF, CTNND1, CTNND2, CTSC, CTSZ, CUEDC1, CX3CR1, CXCL6, CXXC5, CYB5A, CYB5B, CYB5D1, CYB5D2, CYB5R2, CYBRD1, CYP20A1, CYP27B1, CYP2C19, CYP2U1, CYRIB, CYSRT1, DAZAP2, DBNL, DCAF12, DCLK1, DCLRE1B, DCP2, DDAH1, DDAH2, DDIT3, DDX18, DDX39A, DDX60, DEAF1, DECR1, DEF6, DERL1, DESI2, DGAT1, DGKK, DHFR, DHRS1, DHRS11, DHTKD1, DIDO1, DIP2C, DIRAS3, DIXDC1, DKK1, DKK3, DLL3, DLX1, DMAC2L, DMD, DMXL2, DNAAF3, DNAH6, DNAI4, DNAJB5, DNAJB6, DNAJC16, DNAJC2, DNAJC30, DNAJC5, DNAJC9, DNASE1, DNMT3B, DOK5, DPCD, DPF3, DPY19L4, DPY30, DPYSL3, DPYSL4, DRC8, DRD2, DSCC1, DUS3L, DUSP5, DYNLT2B, DYRK2, E2F2, EBF1, ECHDC2, ECHS1, ECT2L, EEF1AKMT1, EEF1AKMT2, EEF2KMT, EEPD1, EFCAB14, EFHD1, EFNA3, EFR3A, EHBP1L1, EIF3B, EIF3J, EIF4EBP2, ELAPOR2, ELK3, ELMOD1, ELOA, ELOF1, ELOVL2, EMC1, EMC10, EMC2, EMD, ENTPD2, ENTREP1, ENTREP2, EPAS1, EPB41L4A, EPDR1, EPHA3, EPHB2, EPHX2, EPS8L1, EPSTI1, ERBB4, ERCC2, ERCC5, ERCC6, ERICH5, ERLIN2, ERMP1, ERP44, ERVMER34-1, ESRRB, ESS2, ESYT2, ETHE1, ETNK1, ETV4, EVI5L, EXOC1, EXOC7, EYA2, F2R, FA2H, FAAH, FAH, FAM110A, FAM114A1, FAM120AOS, FAM135A, FAM161A, FAM171A1, FAM174A, FAM174B, FAM185A, FAM199X, FAM221A, FAM234B, FAM241A, FAM24B, FAM32A, FAM86B1, FAM86B2, FAM89B, FANCA, FANCL, FANK1, FAR2, FASTKD2, FAT1, FAT4, FAXDC2, FBXL16, FBXL20, FBXL5, FBXL7, FBXO17, FBXO21, FBXO25, FBXO36, FBXO44, FBXW5, FERMT1, FERMT2, FGF13, FGF9, FGFR1, FGGY, FHOD1, FIRRM, FJX1, FKBP1B, FKBP7, FKTN, FLCN, FLRT2, FNBP1, FOCAD, FOLH1, FOLR1, FOXQ1, FOXRED2, FREM2, FRG1, FRMPD4, FRRS1L, FRS2, FRY, FSTL3, FTL, FUBP3, FXR1, FZD6, G3BP1, GABBR2, GABRB3, GAD1, GADD45B, GADD45G, GALM, GALNT14, GALNT7, GAMT, GAPVD1, GAS1, GAS2L1, GAS2L3, GATA5, GATAD2A, GATC, GATD3, GBA1, GBE1, GCFC2, GCGR, GCH1, GCOM1, GDF11, GDNF, GEMIN6, GET4, GFM2, GFOD1, GFPT2, GHR, GJB7, GLCE, GLI1, GLYR1, GNAS, GNB1L, GNG12, GNG7, GNLY, GNPDA2, GNS, GOPC, GPAA1, GPALPP1, GPAM, GPATCH3, GPC4, GPCPD1, GPER1, GPM6B, GPN3, GPNMB, GPR107, GPR137, GPR161, GPRASP2, GPX1, GRAMD1C, GRAPL, GRB10, GREM2, GRIK1, GRINA, GRIPAP1, GRK3, GRK5, GRK6, GSDME, GSG1, GSS, GSTK1, GSTM3, GSTO1, GTF2A1, GTF3C2, GUCY1A1, GYG2, GYS1, GYS2, H3-3A, H3C1, HACD3, HACE1, HADH, HAGH, HAPSTR1, HARS2, HBP1, HBQ1, HCN4, HDAC1, HDAC3, HDAC5, HDAC8, HDGFL3, HDHD2, HECA, HELLS, HELT, HERC2, HERPUD2, HGSNAT, HHAT, HHIP, HILPDA, HIP1, HIP1R, HIPK2, HIRIP3, HIVEP3, HM13, HMGCLL1, HMGN1, HMMR, HOMEZ, HOXC12, HOXC13, HOXD3, HPS1, HRK, HS3ST3B1, HS3ST5, HS3ST6, HSF2, HSPA12A, HSPB8, HSPBAP1, HTR7, HTRA2, HYKK, ICAM2, IDE, IFITM10, IFRD2, IFT122, IFT54, IGFL2, IGLL1, IGSF21, IKZF1, IL17RA, IL17RB, IL18RAP, IL20RB, IL4I1, IL6ST, ILF3, IMMT, ING3, INIP, INO80B, INPP5A, INSM1, INSYN1, INTS4, INTS7, IPO9, IQSEC2, IRS1, IRS2, ISG20, ISM1, ISOC1, ITGB1BP1, ITPKB, ITPR1, IWS1, JADE1, JAG1, JMJD8, JOSD1, JPH1, JPT1, KAT5, KATNAL1, KAZALD1, KAZN, KCNA4, KCNIP3, KCNJ12, KCNJ2, KCNJ4, KCNK2, KCNS3, KDM3B, KDSR, KHDRBS3, KIAA1328, KIAA1614, KIF15, KIF1B, KIF1C, KIF3A, KIF5C, KIRREL2, KISS1R, KLF11, KLF13, KLF4, KLHDC8A, KLHL24, KLHL27, KLHL29, KLHL3, KLHL41, KLK6, KLRC4, KNTC1, KPNA4, KPNA6, KRT8, KRTAP19-1, KRTAP20-2, KRTAP21-1, L3HYPDH, LAMA4, LAMC2, LAMP2, LANCL1, LARP4B, LCMT1, LEF1, LEKR1, LGALS9, LGALS9C, LGI2, LHFPL6, LHPP, LHX9, LIMCH1, LIMK2, LINGO2, LITAF, LLGL2, LMAN1, LMAN2L, LMBR1, LMBR1L, LMF2, LNP1, LNPK, LOC728743, LONRF2, LPIN1, LRATD1, LRATD2, LRFN4, LRP1B, LRRC14, LRRC20, LRRC24, LRRC34, LRRC56, LRRC61, LRRC7, LRRC8A, LRRFIP1, LRTM2, LSM1, LSM3, LSM7, LSS, LTA4H, LUM, LUZP2, LUZP4, LXN, LY6K, LYPD1, LYPLA1, LYRM1, LYSET, LZTFL1, MACO1, MAD2L2, MAFB, MAFK, MAMLD1, MAMSTR, MAN1A2, MANSC1, MAP1B, MAP2K4, MAP2K6, MAP3K12, MAP3K5, MAP4K2, MAP6D1, MAPDA, MAPKAP1, MAPKAPK3, MAPRE1, MATK, MAVS, MBOAT7, MBTPS1, MCCC1, MCFD2, MCPH1, MCRS1, MCTP1, MDFIC, MDGA2, ME1, ME2, ME3, MECP2, MED18, MED23, MESD, MET, METTL2A, METTL6, MEX3B, MFN2, MGARP, MGAT1, MGAT3, MGAT5B, MIEN1, MINAR1, MKI67, MLEC, MLST8, MMAB, MMD2, MMP23B, MOK, MOSMO, MOSPD2, MPG, MPHOSPH9, MPP4, MREG, MROH8, MRPL20, MRPL34, MRPL37, MRPL45, MRPL53, MRPL54, MRPS24, MRPS6, MRS2, MSANTD3, MSRA, MSRB2, MSRB3, MSX2, MTCP1, MTFMT, MTIF3, MTMR11, MTMR3, MTPN, MTR, MTRF1L, MTURN, MUCL3, MX1, MXRA7, MXRA8, MYADM, MYB, MYEF2, MYH2, MYLK2, MYO19, MYO1E, MYO5C, NAA10, NAA35, NAALAD2, NACAD, NADK, NAE1, NAGPA, NALCN, NAMPT, NANOS1, NAPG, NAXD, NBAS, NBN, NCAN, NCAPH2, NCBP3, NCEH1, NCOA7, NCOR2, NCR3LG1, NDE1, NDFIP2, NDST2, NDUFA10, NDUFA11, NDUFAF2, NDUFB6, NDUFS1, NEB, NECTIN1, NECTIN3, NEIL3, NEK10, NEK2, NEK6, NETO2, NFE2, NFIB, NFU1, NGRN, NICN1, NIM1K, NIPAL1, NIPSNAP3A, NKAIN1, NKAIN2, NKX6-2, NLRX1, NMNAT1, NMRAL1, NOC2L, NOL12, NOTCH2, NPDC1, NPHP3, NPLOC4, NPRL3, NR1D1, NR2C1, NR2E3, NR2F2, NR6A1, NRARP, NRAS, NRBF2, NRSN2, NSD2, NT5DC1, NTF3, NTN1, NTRK3, NTS, NUDT7, NUDT8, NUFIP2, NUP43, NUP62CL, NUP88, NUTM1, NWD2, NXPH1, OAF, OARD1, OBSCN, OCRL, ODAM, OGFOD2, OPN3, OR1F1, OR2A14, OR4F6, OR4M1, ORC3, ORC6, OTP, OTUD7A, OVOL2, OXGR1, OXSM, P2RX7, P3H2, PABPC1, PABPC3, PAK5, PALLD, PANK3, PAOX, PAPPA2, PARP4, PARP9, PAX6, PAX7, PBXIP1, PCCB, PCDH10, PCDH17, PCDH19, PCDHB10, PCDHGA2, PCK1, PCLO, PCSK5, PCSK6, PCSK7, PCYOX1, PCYOX1L, PDCD4, PDCD6, PDE4B, PDRG1, PDXK, PDXP, PDZRN3, PECR, PEDS1, PF4, PFKFB4, PGF, PGLS, PGM1, PHACTR1, PHACTR3, PHC1, PHF11, PHF19, PHF20, PHIP, PHKA1, PHLDA2, PHTF1, PI4K2B, PIERCE1, PIGB, PIGN, PIGV, PIGZ, PIK3C2A, PIM3, PIN1, PIP4K2A, PIP4K2B, PITPNB, PITX1, PITX2, PIWIL4, PLAC8, PLAC8L1, PLCD4, PLCXD1, PLD3, PLD6, PLEKHO1, PLGRKT, PLIN3, PLOD2, PLS3, PM20D2, PMS1, PMVK, PNPLA2, PNPLA6, PNRC1, PODXL, POLD3, POLR2F, POU3F3, PPA2, PPAN-P2RY11, PPARA, PPFIA2, PPIC, PPIH, PPME1, PPP1R14B, PPP1R14C, PPP1R15A, PPP1R27, PPP1R9A, PPP2CB, PPP2R1A, PPP2R2B, PPP2R2D, PPP3CB, PPT1, PRC1, PRDM12, PRDM13, PRDX5, PRKAA1, PRKACB, PRKAR1A, PRKCA, PRKDC, PRMT2, PROK2, PROM2, PRORP, PRR4, PRR5L, PRRG1, PRSS48, PRSS57, PRSS8, PRTFDC1, PSCA, PSEN2, PSIP1, PSMD9, PSME4, PSTK, PTAFR, PTCHD1, PTMA, PTPMT1, PTPN1, PTPN12, PTPN3, PTPN6, PTRH2, PTRHD1, PUDP, PUS10, PUS3, PVALEF, PVR, PWWP3B, PXDN, PXMP2, PYGL, PYGO2, QRFPR, QRICH2, QTGAL, R3HCC1, R3HDM2, RAB13, RAB18, RAB29, RAB36, RAB37, RAB3B, RAB5B, RAB6B, RAB7A, RAB9A, RABEP2, RABGAP1, RABL2A, RAC2, RAC3, RAD51, RAD54B, RANGRF, RASA3, RASEF, RASL10B, RASSF5, RAVER1, RAX, RB1, RB1CC1, RBBP8, RBBP9, RBFA, RBFOX2, RBKS, RBL2, RBM24, RBM41, RBPJ, RCC2, RDH11, RDM1, REC8, RECK, REEP5, RELL1, RELL2, REPS2, RET, RETREG1, RGCC, RGS9BP, RHBDD1, RHBDL2, RHOQ, RHOU, RICTOR, RIMKLA, RMDN2, RNASE4, RNASET2, RNF10, RNF111, RNF125, RNF130, RNF180, RNF216, RNF220, RNF5, RNPC3, ROR1, RORB, RP9, RPA1, RPAP1, RPL10, RPL10L, RPL13, RPL17, RPL23, RPL23A, RPL29, RPL34, RPL35, RPL36, RPL37, RPL39L, RPL5, RPL7, RPL7L1, RPLP0, RPRM, RPS10, RPS23, RPS26, RPS3, RPS6, RPS6KA6, RPS6KB1, RPTOR, RSPH4A, RSPO3, RSPO4, RTKN2, RTN3, RUNX1, RUNX3, RWDD2B, RXFP1, RXRA, S100Z, SAC3D1, SACK1G, SAMD12, SAMTOR, SAPCD2, SAR1A, SARM1, SAT1, SATB1, SAYSD1, SBF2, SCAMP1, SCAMP5, SCAND1, SCCPDH, SCG5, SCGB1D1, SCN2A, SDC4, SDHA, SDHAF4, SEC22A, SEC23IP, SEC24D, SEC31B, SEL1L, SELENOI, SELENOT, SENP1, SERPINB1, SERPINI2, SESTD1, SETBP1, SETD4, SF3B1, SFT2D3, SFXN2, SGCB, SGPL1, SH3BGRL2, SH3RF3, SHC3, SHISA3, SHISAL1, SIPA1, SIPA1L2, SIRT5, SIRT7, SIX2, SLC12A3, SLC13A3, SLC14A1, SLC16A14, SLC16A3, SLC16A5, SLC19A1, SLC19A2, SLC1A1, SLC22A15, SLC22A23, SLC22A5, SLC22A7, SLC24A4, SLC25A12, SLC25A18, SLC25A3, SLC25A37, SLC26A2, SLC2A11, SLC30A2, SLC30A5, SLC32A1, SLC35B1, SLC35E1, SLC35F2, SLC35G2, SLC36A1, SLC38A1, SLC39A6, SLC39A8, SLC44A2, SLC45A4, SLC48A1, SLC4A8, SLC4A9, SLC5A12, SLC5A3, SLC66A2, SLC71A2, SLC7A2, SLC9A6, SLC9A8, SLC9A9, SLCO5A1, SLFN11, SLITRK6, SMAD3, SMAD4, SMARCA1, SMARCD2, SMC6, SMCO2, SMIM14, SMIM19, SMIM5, SMTNL2, SMU1, SMURF1, SNCA, SND1, SNTB1, SNW1, SNX10, SNX12, SNX14, SNX6, SOBP, SOCS2, SOWAHA, SP9, SPACA9, SPATA6, SPCS2, SPECC1, SPECC1L, SPG21, SPINK4, SPINT1, SPINT2, SPON1, SPRYD4, SRARP, SRC, SRD5A1, SRD5A3, SREK1IP1, SRPX2, SRR, SRSF5, SSBP4, SSH2, SSNA1, SSUH2, ST3GAL1, ST3GAL3, ST3GAL5, ST6GALNAC1, ST6GALNAC3, ST8SIA1, ST8SIA5, STAG2, STAM2, STARD10, STARD3NL, STAT3, STEAP2, STK11IP, STK32C, STK33, STN1, STOX1, STX16, STX1B, STXBP1, STXBP6, STYX, STYXL1, SUCO, SUMF1, SUMF2, SUMO3, SUN1, SUSD4, SVOPL, SWT1, SYNDIG1, SYNRG, SYP, SYT7, SZRD1, TAC1, TACC1, TADA3, TAF11, TAF1B, TAF1C, TAF8, TAFA2, TAMALIN, TAOK1, TAPT1, TARDBP, TBC1D13, TBCB, TBCK, TBL1XR1, TBX18, TBX19, TCAF1, TCEANC, TCF25, TCFL5, TCHH, TDRP, TEN1, TENM2, TENM4, TESC, TESMIN, TFAP2E, TFB1M, TFDP1, TGFB3, THAP6, THEM4, THOC2, THSD1, THTPA, TIMM13, TINF2, TLCD2, TLCD5, TM6SF1, TMC7, TMCC1, TMCO4, TMEFF2, TMEM106B, TMEM106C, TMEM108, TMEM109, TMEM116, TMEM14C, TMEM158, TMEM170B, TMEM176B, TMEM18, TMEM184B, TMEM185B, TMEM187, TMEM191B, TMEM198, TMEM200C, TMEM236, TMEM237, TMEM245, TMEM258, TMEM267, TMEM31, TMEM38A, TMEM63A, TMEM80, TMEM87B, TMEM8B, TMEM91, TMEM97, TMIE, TMLHE, TMPRSS11B, TMSB15A, TMTC4, TMX1, TNC, TNFRSF10D, TNFRSF11B, TNFRSF21, TNFRSF25, TNFRSF8, TNFSF12, TNFSF4, TNMD, TNRC18, TNRC6B, TNRC6C, TOMM20, TOMM40L, TP53BP1, TP53INP1, TPD52, TPRA1, TRABD2A, TRAK2, TRAM1, TRAPPC1, TRAPPC3, TRAPPC5, TRAPPC6A, TRAPPC9, TRIM14, TRIM15, TRIM16, TRIM2, TRIM37, TRIM46, TRIM5, TRIM6, TRIM66, TRIM8, TRIOBP, TRIP4, TRIP6, TRMT112, TRMT9B, TRPC4, TRPV1, TRPV4, TRUB2, TSEN54, TSPAN2, TST, TTC19, TTC39C, TTL, TTLL1, TUBAL3, TUBB2A, TUBB8, TUG1, TVP23B, TXK, TXLNB, TXN, TXNDC16, TXNDC2, TXNDC5, TXNRD3, TYW3, UACA, UAP1L1, UBALD2, UBAP1L, UBE2A, UBE2D4, UBE2H, UBE2K, UBE2L3, UBE2QL1, UBE2Z, UBE3C, UBE4A, UBN2, UBOX5, UBQLNL, UBTF, UBXN11, UBXN8, UCN2, UCP1, UFSP1, UGCG, UGGT2, ULBP2, ULK2, UNC119, UNG, UPB1, UQCRB, URB1, USO1, USP10, USP34, USP37, USP43, USP45, UTP14C, UTP23, VAMP2, VCF1, VCX2, VDAC1, VDR, VEGFC, VEGFD, VIPR1, VMAC, VMP1, VN1R1, VPREB3, VPS13A, VPS13C, VPS25, VPS37B, VPS54, VSIG10, VSTM2L, VTI1A, VTI1B, VWA8, VWF, WAC, WARS2, WDFY1, WDHD1, WDR1, WDR11, WDR31, WDR33, WDR55, WDR59, WDR83, WDR91, WFS1, WIPI1, WLS, WNT5A, WTIP, WWC1, WWC3, XPR1, XRCC1, XYLT1, YBEY, YDJC, YIPF2, YLPM1, YME1L1, YPEL5, YWHAE, YWHAG, YWHAZ, YY2, ZBED8, ZBTB16, ZBTB21, ZBTB42, ZBTB47, ZCCHC17, ZDBF2, ZDHHC11, ZDHHC12, ZDHHC14, ZDHHC3, ZER1, ZFAND5, ZFAND6, ZFP41, ZFTA, ZFYVE16, ZFYVE28, ZIC3, ZIK1, ZMIZ2, ZMPSTE24, ZMYM1, ZMYM2, ZMYM4, ZNF121, ZNF136, ZNF138, ZNF16, ZNF177, ZNF195, ZNF197, ZNF219, ZNF227, ZNF232, ZNF239, ZNF26, ZNF260, ZNF274, ZNF276, ZNF280A, ZNF280B, ZNF284, ZNF317, ZNF32, ZNF326, ZNF37A, ZNF382, ZNF438, ZNF449, ZNF474, ZNF483, ZNF502, ZNF516, ZNF551, ZNF584, ZNF629, ZNF653, ZNF655, ZNF705A, ZNF75A, ZNF773, ZNF776, ZNF789, ZNF79, ZNF879, ZNRF3, ZSCAN16, ZSCAN9, ZZEF1

Column: pnas.1718531115.sd02.xlsx-untreated-RP
Genes (1956): AARS1, AASDH, ABAT, ABCA1, ABCC5, ABCG4, ABHD14A, ABHD15, ABHD17A, ABI2, ABTB1, ACAD8, ACADM, ACBD5, ACCS, ACLY, ACO2, ACP1, ACSF2, ACTG2, ACTL6B, ADAM11, ADAM21, ADAMTS1, ADAMTSL4, ADAP1, ADAP2, ADAR, ADAT2, ADCY6, ADD3, ADRA2C, AFAP1L1, AFDN, AFTPH, AGAP3, AGGF1, AGPAT5, AGR2, AGT, AHI1, AHR, AIMP1, AKAP11, AKAP12, AKAP17A, AKAP5, AKT3, ALG1, ALG10B, ALG11, ALG9, ALMS1, AMBRA1, AMMECR1L, AMOT, AMY1C, ANAPC1, ANAPC4, ANAPC5, ANGEL1, ANGEL2, ANKEF1, ANKRA2, ANKRD13A, ANKRD13D, ANKRD23, ANKRD26, ANKRD54, ANKS1A, ANO5, ANO6, ANP32E, ANXA3, ANXA4, ANXA6, AP1G1, AP2B1, AP3M2, AP4B1, AP4E1, AP5Z1, APBB3, APPL1, APPL2, AQP10, AQP4, AR, ARAF, ARFGAP1, ARFGEF1, ARGLU1, ARHGAP11B, ARHGAP19, ARHGAP21, ARHGAP27, ARHGAP42, ARHGAP45, ARHGEF10, ARHGEF16, ARHGEF26, ARHGEF5, ARID1B, ARID3B, ARID5B, ARIH2, ARK2N, ARL6IP1, ARMCX4, ARMH3, ARPP19, ASIC1, ASPH, ASPHD2, ATAD5, ATF4, ATF7IP, ATG4B, ATM, ATMIN, ATOSA, ATP1A1, ATP1A4, ATP2B1, ATP6V1B2, ATP6V1C1, ATP7A, ATP9A, ATR, ATRX, ATXN10, ATXN1L, ATXN2, ATXN3, AVL9, AZIN1, B3GALT2, B3GALT5, B4GALT3, BAALC, BACE1, BAG4, BAG5, BAHD1, BANK1, BAP1, BATF3, BBOF1, BBS2, BBS7, BBX, BCCIP, BCHE, BCL2L11, BCLAF1, BCR, BECN1, BEND3, BHLHE23, BHLHE41, BICD2, BKGD, BLM, BLTP2, BMPR2, BMS1, BNIP3L, BOP1, BPIFA2, BPIFC, BRCA1, BRD8, BRPF3, BSDC1, BTAF1, BTBD7, BTBD8, BUB1B, BUB3, C14orf132, C17orf78, C1QTNF3, C2CD5, C2orf68, CA13, CA5B, CACFD1, CACYBP, CALCRL, CALHM3, CALM1, CALU, CAMK2G, CAMTA1, CAPN5, CAPRIN2, CAPS, CAPS2, CARF, CASC3, CASD1, CASKIN1, CASP2, CASP7, CASP8AP2, CASQ2, CAST, CBX2, CBX5, CBX6, CBX7, CC2D1A, CCAR1, CCDC14, CCDC144A, CCDC150, CCDC169, CCDC170, CCDC172, CCDC174, CCDC186, CCDC57, CCDC6, CCDC74B, CCDC8, CCDC87, CCDC93, CCDC9B, CCM2L, CCND1, CCNJ, CCNL1, CCNL2, CCNT1, CCNT2, CD1E, CD200, CD2AP, CD300E, CD69, CD8A, CDC23, CDC40, CDC42EP5, CDC5L, CDC73, CDCA2, CDH1, CDK10, CDK11A, CDK11B, CDK14, CDK16, CDK5RAP1, CDK5RAP2, CDK5RAP3, CEACAM1, CELF2, CELSR1, CENATAC, CENPF, CEP135, CEP152, CEP68, CEP76, CEP78, CEP85L, CEP95, CEP97, CERK, CERS6, CFAP126, CFAP61, CFAP96, CFC1, CHAC1, CHAF1A, CHD1L, CHD4, CHDH, CHIC1, CHKB, CHM, CHPF2, CHUK, CIAO1, CIDEC, CIITA, CIRBP, CLC, CLDN6, CLDN7, CLIP1, CLIP4, CLK4, CLSPN, CMTM5, CNBD2, CNNM4, CNOT1, CNOT6, CNTLN, CNTNAP2, CNTRL, COA5, COBL, COG3, COG5, COL14A1, COL15A1, COL4A2, COLGALT1, COLGALT2, COPA, COPB1, COPB2, COQ4, COQ6, COX11, COX18, CPAP, CPEB1, CPEB4, CPLANE1, CPNE3, CPNE7, CPSF1, CREBRF, CRKL, CROT, CRTC2, CRY2, CRYBA1, CRYGS, CSAD, CSNK1A1, CSNK1G2, CSPG4, CSRNP3, CST9L, CSTF2, CSTF2T, CT83, CTC1, CTDSP2, CTDSPL2, CTNNAL1, CTNND1, CTPS1, CTR9, CTTN, CTTNBP2NL, CUL4A, CUL4B, CWC25, CWC27, CXCR6, CYB561A3, CYP2U1, CYTH3, DACH1, DAOA, DCAF1, DCAF5, DCAF8, DCP1A, DCP2, DDB1, DDHD1, DDHD2, DDIT3, DDX17, DDX20, DDX21, DDX27, DDX3Y, DDX42, DDX55, DECR2, DENND1B, DENND4C, DEPDC1B, DEPDC7, DESI2, DGAT1, DGKD, DGKE, DGKQ, DHX15, DHX29, DHX30, DHX33, DHX35, DHX36, DHX8, DIAPH3, DIDO1, DIPK1B, DIPK2A, DIS3L, DIXDC1, DKC1, DKK3, DLG1, DMAP1, DMBX1, DMTF1, DNAH17, DNAH5, DNAI4, DNAI7, DNAJA3, DNAJB14, DNAJC10, DNAJC16, DNAJC2, DNAJC27, DNAJC30, DNAJC5, DNAJC6, DNAJC9, DNASE1, DNM1L, DNMT1, DNTTIP2, DOC2A, DOCK11, DPF3, DPP8, DPY19L3, DPYSL2, DRC10, DROSHA, DSE, DUS1L, DUS2, DUX4, DZIP3, E2F1, E2F6, EBF3, ECI1, ECPAS, EDA, EDRF1, EFCAB14, EFCAB7, EFHC1, EFR3A, EHBP1, EIF2AK4, EIF2B4, EIF2B5, EIF2S1, EIF3A, EIF3J, EIF4A3, EIF4B, EIF4EBP2, EIF4ENIF1, EIF4G1, EIF4G3, EIF5A2, ELAPOR2, ELF4, ELOVL6, ELP2, EMC1, EML1, EML4, ENAH, ENDOD1, ENHO, ENPP1, ENTPD1, EPAS1, EPC1, EPC2, EPDR1, EPHA2, EPHA4, EPHB2, EPHX2, EPM2AIP1, EPRS1, EPS15, EPSTI1, ERCC3, ERCC5, ERCC6L, ERI2, ERLIN1, ERLIN2, ERMARD, ERMP1, ERO1B, ESR1, ESRP2, ETAA1, ETFBKMT, ETFDH, ETNK1, EXOC1, EXOC7, EXOC8, EXOSC10, EXOSC2, EXPH5, EYA3, EYA4, EZH1, F11R, F2, FAAP100, FADS1, FAHD2A, FAM114A1, FAM117B, FAM120A, FAM135A, FAM161A, FAM178B, FAM199X, FAM209A, FAM209B, FAM20B, FAM234B, FAM86B2, FAM91A1, FAN1, FANCA, FANCB, FANCD2, FANCL, FARP1, FASTK, FASTKD1, FASTKD2, FBXL5, FBXO11, FBXO21, FBXO28, FBXO38, FBXO40, FBXO9, FBXW11, FCER1A, FCRLA, FEM1A, FERMT1, FERMT2, FGF5, FGFBP3, FGFR3, FHIP2A, FHOD3, FIBIN, FIGN, FKBP15, FKRP, FKTN, FLII, FMO5, FNBP1L, FNBP4, FNDC3A, FNDC3B, FNIP2, FOCAD, FOLH1, FOXD3, FOXJ3, FOXK2, FOXN2, FOXO3, FOXP4, FPGT-TNNI3K, FRA10AC1, FRG2C, FRMD5, FRMD6, FRY, FSIP1, FTSJ3, FUT4, FUT9, FXR1, FZD4, FZD5, G2E3, GABRB3, GAD1, GAK, GALNT4, GALNT7, GAPVD1, GAREM1, GART, GBA2, GCC1, GCC2, GCFC2, GCH1, GCLC, GCNT1, GEMIN5, GFAP, GFM2, GFOD1, GFPT2, GGA1, GGA3, GGNBP2, GID4, GID8, GIT2, GJB2, GJC1, GK5, GLCE, GLG1, GLYCTK, GMCL1, GNA12, GNA13, GNL2, GNL3L, GNPAT, GNPTAB, GNS, GOLGA1, GOLGA2, GOLGA6A, GOLGA6C, GOLGA6L10, GOLGA8A, GOLGA8F, GOSR1, GPALPP1, GPATCH4, GPD1L, GPNMB, GPR107, GPR174, GPR26, GPRASP2, GPRC5D, GPX1, GRAMD1C, GRHL1, GRIN1, GRIPAP1, GSS, GSTA4, GTF2I, GTF3C2, GTF3C3, GTPBP2, GTPBP4, GUCY1B1, GUSB, GZF1, H1-10, HACD3, HADH, HARS1, HARS2, HAUS5, HBB, HBEGF, HBP1, HCAR3, HCFC1, HCFC2, HCLS1, HCN2, HCN3, HDAC1, HDAC3, HDAC6, HDC, HDLBP, HEATR1, HEATR3, HEATR5A, HEATR5B, HEATR6, HECA, HECTD4, HERC2, HERPUD2, HEXD, HEXIM1, HGF, HGSNAT, HIPK2, HIPK3, HIRA, HIVEP3, HLA-F, HLF, HMGB2, HNRNPM, HNRNPU, HOMER1, HOOK2, HOXD1, HOXD4, HP1BP3, HPS4, HPS5, HRNR, HS3ST2, HS3ST3B1, HSD17B4, HSD17B7, HSP90AB1, HSPA8, HSPA9, HSPB7, HSPH1, HTATSF1, HTRA3, HYCC2, ICAM1, IFFO1, IFITM10, IFNAR1, IFNW1, IFT54, IFT70A, IFT74, IFT80, IFT88, IGDCC3, IGHMBP2, IGSF1, IK, IKZF2, IKZF4, IL5RA, IL6ST, ILF3, IMMT, INCENP, INHBA, INPP5F, INTS10, INTS11, INTS4, INTS6L, INTS9, INTU, IPO5, IPO7, IPO8, IREB2, IRS4, ISCA1, ITGA4, ITGA6, ITGB1, ITGB3, ITPRID1, ITPRID2, ITSN1, IVNS1ABP, IWS1, JTB, KANK4, KAT2A, KAT2B, KBTBD6, KCNE2, KCNIP3, KCNK6, KCTD12, KDM3B, KDM4C, KDM4E, KDM5B, KDM6A, KDM7A, KHDC4, KIAA0232, KIAA0319L, KIAA1191, KIAA1328, KIF15, KIF16B, KIF1B, KIF1C, KIF20A, KIF20B, KIF21A, KIF23, KIF2B, KIF2C, KIF3A, KIF3B, KIF4A, KIF5A, KIF5C, KIFC2, KIT, KLF3, KLHDC2, KLHL11, KLHL12, KLHL17, KLHL20, KLHL21, KLHL24, KLHL27, KLHL28, KLHL3, KLHL36, KLHL8, KMT2A, KNL1, KNTC1, KPNA3, KPNA6, KPNB1, KRABD3, KREMEN1, KRT2, KRT37, KRT38, KRT5, KRTAP19-1, KRTAP20-2, L3MBTL1, L3MBTL3, L3MBTL4, LALBA, LAMA1, LAMB1, LAMB2, LAMP2, LANCL1, LARP1B, LARP4B, LARS1, LBX1, LCOR, LDLR, LDLRAD4, LEAP2, LEO1, LGR4, LIMCH1, LIMK2, LIN28B, LKAAEAR1, LLGL2, LMAN1, LMAN2L, LNP1, LNPK, LONRF1, LONRF3, LPCAT1, LPIN3, LRIG1, LRP12, LRPPRC, LRRC39, LRRC58, LRRC70, LRRC71, LRRC8B, LRRFIP1, LRRTM2, LRSAM1, LRTOMT, LSG1, LSM10, LSM11, LTV1, LUC7L3, LUZP2, LYRM1, LZIC, LZTR1, MAEL, MAFG, MAGEL2, MAGI3, MAML1, MAN1A2, MAN2A2, MAN2C1, MAOA, MAP3K1, MAP3K10, MAP3K13, MAP3K2, MAP3K3, MAP7D3, MAP9, MAPK11, MAPK6, MAPK8, MAPRE1, MARF1, MASTL, MATCAP1, MAVS, MBNL2, MBTD1, MCAM, MCM10, MCM2, MCM3, MCM7, MCM8, MCMBP, MCPH1, MCTS1, MDM2, MDM4, ME1, MECOM, MED23, MEGF9, MEIOB, METTL22, METTL3, METTL4, METTL9, MEX3A, MFAP3, MFAP3L, MFN2, MFSD2A, MGAT3, MGAT4C, MGME1, MIA3, MIEF1, MIER3, MITF, MKI67, MLH1, MMS19, MOB1B, MOK, MORC3, MORC4, MOSMO, MOV10, MPP3, MPPED1, MPRIP, MRAS, MRE11, MROH2A, MRPL39, MSANTD4, MSH6, MSL1, MSRB2, MST1, MTBP, MTF2, MTG1, MTHFD1, MTMR10, MTMR4, MTMR6, MTMR9, MTOR, MTPN, MTREX, MTX3, MUC2, MUCL3, MUSK, MXRA5, MYBL1, MYCBP2, MYD88, MYEF2, MYLK3, MYO3A, MYSM1, MZT2A, NAA16, NAA25, NADK, NADSYN1, NAE1, NAPEPLD, NAPG, NASP, NBN, NBPF10, NBPF3, NBR1, NCAM1, NCAPD2, NCAPG, NCBP3, NCF2, NCKAP1, NCOA7, NDNF, NEB, NEFM, NEIL1, NEK10, NEK2, NEK4, NEK9, NEMF, NEMP1, NEXN, NFATC2IP, NFKBIL1, NHLRC3, NHSL3, NICN1, NINJ1, NIPA1, NIPAL1, NIPAL3, NISCH, NKTR, NKX2-5, NLRX1, NOC3L, NOL8, NOL9, NOMO1, NOP10, NOP58, NPAT, NPB, NPC1, NPEPPS, NPHP3, NPLOC4, NR3C1, NR4A3, NR6A1, NRAS, NRCAM, NRDC, NRTN, NSD2, NSMAF, NSMCE4A, NSRP1, NSUN2, NSUN4, NT5E, NT5M, NTAN1, NTN1, NTNG2, NUFIP2, NUP107, NUP133, NUP153, NUP155, NUP160, NUP188, NUP205, NUP210, NUP43, NUP50, NUP58, NUP88, NUP98, NVL, OCRL, ODF2, OFD1, OGA, OGFRL1, OGT, OLR1, OMA1, OOEP, OPTN, OR2B2, OR2T10, OR4F15, OR52K2, ORC5, ORC6, OSBPL11, OSGEP, OTUB2, OTUD3, OXSR1, P2RY1, P3H3, P4HTM, PABIR2, PABIR3, PABPC1L, PAFAH1B1, PAFAH1B2, PALLD, PALM2AKAP2, PALS1, PAN2, PAPOLG, PAPSS1, PARD6B, PARP1, PARP14, PARP4, PASK, PATE1, PAXBP1, PAXIP1, PCCB, PCDH9, PCDHB15, PCGF3, PCID2, PCM1, PCMTD2, PCSK1N, PCSK9, PCYOX1, PDE4A, PDE4DIP, PDK1, PDK3, PDP1, PDP2, PDZD8, PELI2, PEX1, PFKL, PGBD1, PHACTR2, PHC1, PHF13, PHF20L1, PHF3, PHIP, PHKA2, PHKB, PHLPP2, PHOSPHO2-KLHL23, PHOX2B, PHTF1, PHTF2, PI4K2B, PI4KA, PIF1, PIGG, PIGS, PIGZ, PIK3C2A, PIK3R4, PITPNM1, PKD2, PKN2, PKP2, PKP4, PLAGL2, PLAU, PLCB4, PLCG1, PLCG2, PLCXD1, PLEKHA1, PLEKHA5, PLEKHB2, PLEKHG4, PLEKHH2, PLK4, PLXDC1, PMM2, PMPCA, PMS1, PNISR, PNN, PNPLA3, POC5, POFUT3, POGK, POGLUT1, POGZ, POLA1, POLD3, POLG2, POLK, POLQ, POLR1B, POLR1C, POLR2B, POLR3A, POLR3B, POLR3E, POMGNT1, PON2, POP1, POU3F2, POU4F1, PPA2, PPARA, PPAT, PPEF2, PPFIA1, PPIG, PPIL2, PPIP5K2, PPM1L, PPP1R12C, PPP1R13B, PPP1R15B, PPP1R16A, PPP1R26, PPP1R3E, PPP1R9A, PPP2R2C, PPP2R3A, PPP2R3C, PPP4R3B, PPP4R4, PPP6C, PPRC1, PPTC7, PRC1, PRDM13, PRDM2, PRELID1, PRELID2, PRKAA1, PRKAA2, PRKAB2, PRKACB, PRKAR1A, PRKCI, PRKD1, PRKD3, PRKX, PRMT9, PROCA1, PROS1, PROSER1, PROX1, PRP4K, PRPF38B, PRPF40A, PRPF8, PRR22, PRRG1, PRSS8, PRUNE2, PSIP1, PSKH1, PSMB11, PSMC3IP, PSMD1, PSME4, PTAR1, PTCH1, PTPN11, PTPRA, PUM1, PUM3, PURB, PURG, PWP2, PWWP3B, PXDN, PXN, PYCR2, PYGB, R3HDM1, RAB11FIP1, RAB15, RAB3GAP1, RABEP1, RABGAP1, RAD23B, RAD50, RAD52, RADX, RAF1, RALBP1, RALGDS, RANBP17, RANBP6, RAPGEF1, RARS2, RASGRF2, RASSF2, RB1, RB1CC1, RBBP4, RBBP8, RBKS, RBL2, RBM12, RBM12B, RBM25, RBM26, RBM27, RBM28, RBM41, RBM5, RBMX2, RBMXL1, RC3H2, RCC2, RECK, RECQL4, REEP5, RELL1, REPS2, RESF1, REST, RFC1, RFFL, RFLNB, RFX5, RFX7, RGN, RGPD5, RHOBTB3, RHOQ, RHOT2, RHPN1, RIC3, RIMOC1, RINT1, RIPK1, RIPK3, RLF, RLIM, RNASE4, RNASEL, RNF10, RNF111, RNF123, RNF128, RNF148, RNF169, RNF19A, RNF20, RNF207, RNF38, RNF43, RNMT, RORA, RPAP3, RPGR, RPLP1, RPP14, RPRML, RPS4X, RPS6, RPS6KB1, RPS6KB2, RPUSD4, RRBP1, RRM1, RRM2, RRN3, RRP12, RRP15, RSAD1, RSAD2, RSBN1, RSF1, RSPH4A, RSRC2, RTKN2, RTL5, RTL6, RUFY1, RUFY2, RUNDC1, RUNX1T1, RYK, RYR2, S100PBP, SALL1, SALL2, SALL4, SAMD9L, SAMM50, SAMTOR, SAP130, SAR1A, SATB1, SAYSD1, SBNO2, SCAF4, SCAF8, SCAMP5, SCAND3, SCCPDH, SCD, SCFD1, SCMH1, SCML1, SCML2, SCPEP1, SCRN1, SCYL3, SDE2, SEC23IP, SEC24A, SEC24B, SEC31A, SEC31B, SECISBP2L, SEL1L, SEL1L3, SELENOI, SELENOO, SELENOW, SEMA4C, SENP1, SENP2, SENP5, SENP7, SEPTIN4, SERINC5, SERPINA11, SERTAD2, SET, SETDB1, SF1, SF3A1, SF3A3, SF3B1, SF3B2, SF3B3, SFI1, SGCB, SGPL1, SGSM2, SGSM3, SH2B3, SH3BGRL2, SH3BP5L, SH3D19, SH3GLB1, SH3RF1, SH3TC2, SHPRH, SIDT2, SIN3A, SIPA1L3, SIRT5, SIX4, SKIC3, SKIDA1, SKP2, SLC10A7, SLC11A2, SLC12A7, SLC16A2, SLC19A2, SLC22A15, SLC22A5, SLC25A27, SLC25A36, SLC25A37, SLC25A44, SLC26A2, SLC26A3, SLC30A3, SLC30A4, SLC30A8, SLC35B3, SLC35E1, SLC35F3, SLC36A1, SLC36A2, SLC38A1, SLC38A7, SLC39A10, SLC40A1, SLC41A1, SLC44A5, SLC4A1AP, SLC4A4, SLC66A2, SLC68A1, SLC6A8, SLC6A9, SLC71A2, SLF1, SLFN11, SLIT2, SLITRK2, SLMAP, SLTM, SLU7, SMARCA4, SMARCA5, SMARCAD1, SMARCC2, SMC1A, SMC2, SMC3, SMC4, SMCHD1, SMG5, SMU1, SNAPC5, SNN, SNRK, SNRNP200, SNRNP70, SNTB2, SNTN, SNX13, SNX14, SOCS4, SORL1, SOS1, SOX12, SP1, SPAG9, SPEF2, SPG11, SPG7, SPOPL, SPP1, SPRING1, SPTLC3, SPTSSA, SREK1, SREK1IP1, SRGAP2, SRP54, SRP72, SRPK1, SRPK2, SRRT, SRSF10, SRSF11, SRSF6, SSB, ST3GAL3, ST6GALNAC1, STAG3, STAM2, STARD13, STARD6, STAT2, STAT3, STAT5B, STAT6, STEAP2, STEAP4, STIL, STK11IP, STK33, STK36, STK4, STK40, STN1, STON1, STRA6, STX16, STX18, STX4, STX6, STXBP1, SUCLA2, SUCO, SUGP2, SULF2, SULT1A2, SUN1, SUN2, SUSD6, SUZ12, SYN2, SYNC, SYNRG, SYPL2, SYTL4, TACC3, TAF11, TAF1B, TAF3, TAF4B, TANC1, TAOK1, TARDBP, TAS2R1, TBC1D1, TBC1D13, TBC1D14, TBC1D23, TBC1D31, TBC1D32, TBC1D3G, TBC1D4, TBC1D8, TBL1X, TBL1Y, TCAF1, TCEANC2, TCF12, TCIRG1, TDRD7, TENM2, TENT5A, TET1, TET2, TEX15, TFAM, TFCP2L1, TFIP11, TGFBRAP1, TGOLN2, THADA, THAP2, THAP9, THOC1, THOC2, THUMPD1, TIMELESS, TJP2, TK2, TLE4, TLR2, TMC7, TMCC1, TMCO6, TMEM106C, TMEM134, TMEM154, TMEM167B, TMEM184B, TMEM200B, TMEM237, TMEM245, TMEM255A, TMEM259, TMEM260, TMEM38A, TMEM63A, TMLHE, TMPRSS11A, TMTC1, TNFRSF10D, TNFRSF21, TNMD, TNPO1, TNPO2, TOGARAM1, TOMM40L, TOP2A, TOPORS, TOX4, TP53BP1, TP53BP2, TP53INP1, TPCN1, TPR, TRA2B, TRAF5, TRAF7, TRAK2, TRAM2, TRAPPC11, TRAPPC14, TRDMT1, TRH, TRIM13, TRIM14, TRIM2, TRIM24, TRIM33, TRIM36, TRIM37, TRIM38, TRIM44, TRIM52, TRIM55, TRIM6, TRIP12, TRIP4, TRMT13, TRMT6, TRO, TRPC4AP, TRPS1, TSHZ2, TSHZ3, TSNAXIP1, TSPAN19, TSPAN2, TSPYL2, TSPYL4, TSR1, TTC12, TTC17, TTC19, TTC21A, TTC27, TTC3, TTC34, TTC39C, TTC9C, TTF2, TTLL12, TTPAL, TUBA1B, TUBA1C, TUBA3C, TUBGCP5, TUG1, TUT4, TUT7, TXLNA, TXLNB, TXLNG, TXNL1, TXNRD3, TYW5, UBA5, UBAP2, UBE2A, UBE2D4, UBE2J1, UBE2O, UBE2Z, UBE3B, UBE4A, UBP1, UBXN2B, UBXN7, UCHL1, UFSP1, UGGT2, UGT2B7, UHMK1, UHRF2, ULBP1, ULK2, ULK3, UNCX, UNKL, UPF2, UPF3B, UQCR11, URB2, URI1, UROD, USB1, USO1, USP10, USP15, USP19, USP25, USP31, USP37, USP38, USP4, USP42, USP45, USP46, USP47, USP48, USP6NL, UST, UTP14A, UTP14C, UTP18, UTP20, UTP3, UTP6, UTS2R, UVSSA, VAPB, VCPIP1, VIRMA, VPS16, VPS36, VPS4B, VPS53, VPS54, VPS9D1, VSIG10, VSX1, VTI1A, VTI1B, VWA8, VWDE, WAC, WASF2, WASF3, WASHC2C, WASHC4, WASHC5, WASL, WBP1, WBP1L, WBP4, WDCP, WDFY1, WDHD1, WDR11, WDR19, WDR3, WDR31, WDR47, WDR48, WDR55, WDR59, WDR6, WDR74, WDR75, WDR91, WEE1, WFDC6, WHAMM, WIZ, WNT1, WRN, WSB2, WWP1, XKR4, XPO1, XPO5, XPO6, XRCC2, XRN2, XYLT2, YARS1, YEATS2, YLPM1, YOD1, YPEL1, YWHAG, ZBED3, ZBED8, ZBTB11, ZBTB21, ZBTB22, ZBTB33, ZBTB34, ZBTB39, ZBTB41, ZBTB43, ZBTB5, ZC3H11A, ZC3H14, ZC3H15, ZC3HAV1L, ZCCHC17, ZCWPW1, ZDHHC16, ZDHHC17, ZDHHC23, ZDHHC8, ZEB1, ZFAND5, ZFC3H1, ZFP91, ZFPM2, ZFR, ZFYVE16, ZGRF1, ZKSCAN1, ZKSCAN8, ZMIZ2, ZMYM2, ZMYM3, ZMYM4, ZMYM6, ZMYND8, ZNF112, ZNF12, ZNF121, ZNF160, ZNF169, ZNF182, ZNF217, ZNF224, ZNF226, ZNF234, ZNF24, ZNF268, ZNF275, ZNF280A, ZNF280B, ZNF281, ZNF284, ZNF300, ZNF331, ZNF337, ZNF33B, ZNF343, ZNF365, ZNF37A, ZNF397, ZNF398, ZNF426, ZNF432, ZNF436, ZNF441, ZNF449, ZNF467, ZNF480, ZNF507, ZNF511, ZNF518B, ZNF529, ZNF532, ZNF543, ZNF551, ZNF557, ZNF562, ZNF565, ZNF573, ZNF587, ZNF594, ZNF605, ZNF621, ZNF622, ZNF623, ZNF638, ZNF641, ZNF658, ZNF664, ZNF671, ZNF699, ZNF711, ZNF721, ZNF75A, ZNF766, ZNF783, ZNF789, ZNF791, ZNF805, ZNF814, ZNF830, ZNF839, ZNF84, ZNF853, ZRANB2, ZSCAN18, ZSCAN9, ZSWIM6, ZXDB, ZYG11A, ZZZ3

Column: pnas.1718531115.sd02.xlsx-H2O2-siTAp73_siCONT_untreated_1
Genes (88): ACAT1, ACAT2, ACO2, ADSL, AK4, ALDH6A1, ALDH9A1, ALDOC, ARAF, ARG2, ATIC, ATP5F1A, ATP5F1B, ATP5F1C, ATP5F1D, ATP5PF, ATP5PO, ATP6V1E1, BAD, BCKDHA, BCKDHB, BNIP1, BNIP3L, BPHL, BSG, CAV1, CDK1, CLU, COX10, COX5B, COX6B1, COXFA4, CPT2, CRYM, CYC1, CYP17A1, DRG2, E2F1, ECH1, ECHS1, ENDOG, ETFA, ETFB, FPGS, FTH1, GK, GLRX, GLUD2, GOT2, GSTP1, HADH, HADHB, HCCS, HMGCL, HOXC11, HSD17B10, HSPE1, IDE, IDH1, IDH2, IDH3B, IDH3G, KARS1, LDHA, LDHB, MDH1, MDH2, ME2, MRPL58, MSRA, MTX1, NDUFB6, NDUFB8, NDUFB9, NDUFC2, NDUFS3, NDUFS4, NDUFS5, NDUFS8, NIPSNAP2, NME1, OAT, OGG1, PRDX1, RHOA, SLC25A10, SLC25A20, SLC25A4
